Paper: PMC6723600
Source: Rummagene, which extracts columns of genes from supplementary tables. Genes are given as human symbols even where the study used another organism, and not in the table's order.

Column: biomolecules-09-00345.nxml--Cytokine
Caption: includes three subfamilies, and IL-38 is regarded as a member of the IL-36 subfamily (**Table 1**)  The subfamily of IL-1 cytokinesIL-1αIL-1F2IL-1F3IL-1F11IL-18IL-1F7IL-36RaIL-1F6IL-1F8IL-1F9IL-1F10
Genes (6): IL18, IL36A, IL36B, IL36G, IL36RN, IL37
